Paper: PMC9174880
Source: Rummagene, which extracts columns of genes from supplementary tables. Genes are given as human symbols even where the study used another organism, and not in the table's order.

Column: CLT2-12-e12168-s001.docx-1-Primers
Caption: before surgery. The demographics and clinical characteristics of these patients are shown in Table **S1**  Supplementary Material  Click here for additional data file
Genes (14): GAPDH CXCL8 TRRAP LDHA GMNC MYB BNIP3 FOXJ1 TP73 SLC2A1 RFX2 MCIDAS VEGFA RFX3
